Paper: PMC7243677
Gene lists read by software from the paper's tables and supplementary files (Rummagene). Names were converted to human gene symbols, whatever the organism studied; row order is not kept.

Column: NIHMS1568955-supplement-9.xlsx-Sheet1-Gene
Caption: in single cells from macaques immunized with CH505 SOSIPs in study 2 (Figures S6A–S6C; **Tables S7**)
Genes (234): BAX, TLN1, PTP4A1, PDLIM2, CFP, TXNIP, TMEM258, LGALS1, HSPA8, EMP3, EDF1, BSG, UBC, TAGLN2, CFL1, PRDX5, GSTP1, NASP, GHITM, H2AZ2, RPS11, TRA2B, RPS21, SUSD6, NPM3, IL10RA, IL7R, RGL2, MYCBP2, HMGN1, PNRC1, TGIF2, REX1BD, DDX21, PSMC5, ARHGDIA, CDC42SE2, PSMB8, NDUFA11, NDUFB9, IFI30, CSTB, CHD4, GTF2B, PSMB6, CYB5A, GCC2, PNPLA8, TRAF3IP3, SDE2, SERTAD1, CD52, DHDDS, STK11, PNISR, HLA-DMA, ACTG1, PPIL3, ANXA2, CD37, SMCHD1, RIPOR2, SEC62, NUCKS1, CCT4, H2AJ, HSP90AB1, HNRNPU, RPS29, ATOX1, LAMTOR2, LSP1, MRPL41, MT-ND4, CD83, TESC, CD69, MYL12B, PSMD8, PHIP, PECAM1, IFI27L2, BACC1, ARHGEF1, CEMIP2, SLC2A11, UBXN7, RPS9, BCL2A1, GLIPR2, RBM12, GTF2H5, APRT, SH3BGRL, BRD2, GSTK1, MICOS13, CCT3, ARPC4, MT-ND3, LRCH4, HNRNPA3, EAPP, CORO1A, SUCLG1, MGST3, S100A6, SFT2D1, SNU13, IMPDH2, NACA2, MT-CO1, PSMB3, MARCKSL1, CYBA, BIN2, BST2, MRPL23, RSL24D1, GDI2, LCP1, IDH2, ARPC2, ISG20, DDX17, PBXIP1, TYROBP, RPLP2, RNF145, SNRPN, NDUFS7, RPL17, RGS10, COTL1, TKT, VASP, LSM7, GMFG, TUBB4B, ITGB2, GIMAP7, UCP2, EVL, MSN, LIMD2, ANXA11, PHPT1, CASP1, PFN1, MT-ATP6, RPL10L, ZFAND6, NXT1, ICAM3, PSMA7, PLAAT4, USP15, NDUFB2, SELL, RPL22L1, GPX4, SEPTIN6, OAZ1, RHOA, UFC1, HLA-DPA1, ATP5PO, CLEC2B, CTSS, RPS28, GPSM3, TAX1BP1, YWHAB, GGNBP2, HBA2, JTB, EIF4A1, CLIC1, ACTB, MBNL1, PTPRCAP, HCST, EIF1B, SEPTIN9, MT-ND2, MFNG, ARF6, C11orf58, FNBP1, TRAPPC1, CDC42, TALDO1, UBE2I, RNF114, EIF5, ARHGAP15, NR4A1, CD53, TPM3, RPL14, MDP1, PSME2, LDHA, PET100, NDUFAF3, DDX46, CDC37, HSPA5, SLTM, HYPK, PSMB9, PPP1R15A, RPS4X, CYRIB, WAS, EIF1, IRF1, SLC25A4, SELENOH, ARHGAP45, NFKBIA, PFDN6, H2AC19, CCT5, PLK3, SNRPD3, DBI, HNRNPA2B1, LTB, OST4, RPL36A, MYL6, ENY2, RPS20

Column: NIHMS1568955-supplement-7.xlsx-Sheet1-Gene
Caption: Table S3, NK cells (428 DE genes; Table S4), and monocytes (623 DE genes; **Table S5**)
Genes (519): NDUFB10, ANXA2, GPAA1, EVI2B, CAB39, FIS1, COTL1, LMNA, SLC35B1, RSL24D1, ETFB, SNRNP25, PDCD5, ID2, RAB24, LRCH4, KRT10, CORO1B, ZDHHC20, DUSP6, RNF114, HEXB, FCAR, TUBA1A, LSP1, EAPP, MT-CO1, MS4A6A, CPSF3, SDF2L1, MAPKAPK2, MCTS1, MEF2C, FN1, ATP5IF1, RGS2, ZFP36L1, HNRNPA2B1, NDUFA8, S100A10, MT-ND5, HIF1A, DOK2, VAMP5, LIMD2, LYZ, HNRNPA1, HES1, MRPS34, TIMM13, LITAF, CORO1A, MT-ND4L, CD81, TBCB, TXNIP, MTCH2, HLA-DMA, MED10, FYB1, AKR1B1, TMEM167A, PTPN6, PNRC1, RAB2A, MSN, CD86, HSP90AB1, BRI3, MRPL41, DBI, HERPUD1, NFKB1, MT-ND4, GSTK1, RNF145, SLC16A3, CAST, ANXA1, GHITM, RBBP6, APLP2, GSTP1, RPS19BP1, ENSA, H2AZ2, PSMA7, C1orf162, HSPA8, GDI2, HSBP1, TNFRSF21, C11orf58, SPCS2, APOBEC3A, UBE2D1, NDUFAF3, RPS28, GADD45GIP1, ZNF581, VASP, TOMM20, RNF138, SERPINB10, CD69, TUBB4B, ALDH1A1, MYL6, FBXW11, SMIM3, SH2B3, SLC25A3, GCC2, IDH2, ANXA5, MVP, HNRNPL, SEC14L1, LSM7, HSPA5, CD83, HNRNPAB, S100A4, CPVL, POLE4, ERCC1, PRCP, NUCKS1, PRKACA, CAPN2, PRDX5, PGD, HLA-DPA1, BCL2A1, LCP1, PTGER4, DDX17, HM13, PLK3, MNDA, CALM3, MAP2K3, EPC1, CCNG1, UBC, METTL9, ZFYVE16, SFT2D1, NCBP2, PRPF6, HNRNPR, CCT5, MATR3, PMVK, POLR2G, KLF4, FGD2, ASH1L, TASL, SDC2, NONO, HYPK, ADIPOR1, RASGEF1B, CDKN2D, SLC26A3, PFDN6, CIAO2B, PHIP, HIKESHI, LAMTOR2, RBX1, OSBPL11, LGALS3BP, CCDC88A, PCF11, ENTPD1, DDIT3, NFKBIZ, TRABD, PTGS2, GLRX, UQCRH, CYTIP, SLC25A6, COPS6, ARF6, SEPTIN9, GMFG, FES, GLIPR2, STX11, TANK, MT-ATP8, ISCA1, MKKS, SPCS3, EIF3M, CCND3, NDUFB2, REXO2, ALDH2, ZNF106, CD9, MED23, PSMB9, SURF4, PLBD1, LRRC25, MYO1G, ZFAND3, CD63, AOAH, BLVRB, S100A9, CTSB, CAPN1, OAZ1, RNASEH2C, SLC25A37, SEC61B, HMGB1, S100A2, BNIP2, PPCDC, NFE2L2, GRINA, MFNG, CD53, NAMPT, CSTA, EBP, CDC42EP3, DEDD2, FBRS, RBPJ, DBNL, RANBP1, RNASEH2B, PTPN12, KLF11, GOLGA4, MT-CO3, MTCH1, JPT1, MDH1, ACSL4, PTP4A2, GLIPR1, HCK, BHLHE40, EGR1, ANXA4, ATP5MC1, RPL17, NDUFS7, LSM3, FMNL1, JAML, SELL, VMO1, CTSH, TTF1, HEBP2, MT-CYB, NR1D2, FKBP3, CHMP4B, TLN1, NDUFA11, MANF, PET100, ATOX1, NUDT14, RAD23B, INSIG1, CHD1, MGST3, NASP, KLF10, CDC42, PSAP, TAX1BP1, BRD4, PLEKHM2, RPS21, GMPR2, TMEM258, MGAT1, BIN2, TYMP, RGS19, GNA15, ECHS1, SCARB2, COMMD4, TNFSF13, CTSK, SEC62, TMEM59, TXNL4A, MYO1F, AGTRAP, HSP90B1, UNC93B1, DUSP23, S100A6, MYO9B, EPN1, SH3BGRL, TMED9, CRTC2, CERT1, CYBA, UBXN7, TRAM1, RAB4B, AIM2, PATL1, AP2S1, HMGB2, FGL2, AIF1, ANAPC11, HCLS1, TGIF2, IGSF6, FIBP, CLEC2B, MYDGF, STAC3, RRBP1, SELENOS, WAS, TMEM134, CELF1, MT3, PPT1, UBXN6, SERPINA1, SURF2, CFL1, CAPZA2, MARCKSL1, PLAUR, CMIP, CFP, CAPG, TAX1BP3, SAMSN1, PTRH1, THBS1, RIPOR2, RGS1, UBE2L6, PFN1, FOSL2, CNPY3, TMED2, JOSD2, CCL4L2, EMP3, ANKRD11, SLC43A3, KMT2C, MT-CO2, ANKRD10, HSPD1, ISG20, ENO1, ZFP36, EAF2, PIK3R1, CSTB, SQSTM1, MYCBP2, ARPC2, PLA2G7, PYCARD, ARID1A, FTH1, ATP13A3, LMAN2, PSMC5, EIF4EBP1, ZNF267, CSK, TSC22D3, CDC42SE2, TAB2, TRA2B, ANXA6, FUCA1, BANF1, FUOM, IL1B, RNH1, NUTF2, TMEM179B, CAMP, NCF2, UBXN1, ATF3, CASP1, YWHAH, G6PD, RNF146, RPS4Y1, ASAH1, PTP4A1, IL10RA, TAGLN2, ACTR3, RAB10, SSBP1, UCP2, HMOX2, ATP6V0A1, PTPRE, ITGB2, MYL12B, GTF2H5, AP3S1, SCAF11, TOP1, DSTN, LST1, NCF1, C12orf57, SRI, SF1, SEC11C, CIMAP1B, C5AR1, YWHAB, IRF3, EZR, MT-ND3, RPL10L, PDIA6, MGST2, RPS29, EIF3L, TRIP12, CD99, CCNG2, OSM, SNRPD3, POMP, LY96, ACTB, CACYBP, CD58, PLIN2, IFI35, RCSD1, IVNS1ABP, TPM3, RPL37, HNRNPU, NRIP1, FAM110A, LDHA, PFKL, CST3, UQCRC1, SSB, REX1BD, MFSD1, SORL1, ZEB2, PARVB, IFNGR1, JARID2, RAB11A, GSDMD, PLEK, BSG, ANAPC13, MT-ATP6, SFPQ, SWAP70, RALGDS, PIH1D1, ZNF292, WIPI2, GBP2, RNASE6, LRPAP1, CSNK1A1, SDHA, NEMF, CD52, MARCKS, CD14, TSPO, CTSS, DHX36, GTF2B, UBE2D3, TMEM107, RB1CC1, TRAPPC1, SURF1, GGNBP2, VAT1, MYADM, NFKBIA, MX1, PID1, S100A8, DYNLL1, COX7A2, UBE2K, NQO2, SERPINB1, SKIL, NDUFA12, LSM10

Column: NIHMS1568955-supplement-8.docx-0-Gene
Caption: CD86, PIK3R1, PRKACA, TNFSF13, IL2RB, and TGFB1 in different cell subsets were also identified (**Table S6**)
Genes (11): TNFSF13, IL2RB, CD72, IL10RA, CD86, PRKACA, CD40, TGFB1, PIK3R1, BCL2, CD22

Column: NIHMS1568955-supplement-6.xlsx-Sheet1-Gene
Caption: Table S2, T cells (300 DE genes; Table S3), NK cells (428 DE genes; **Table S4**)
Genes (344): RPS28, RPS27A, PLAAT4, SEC11C, SNU13, CASP1, PRDX5, DYNLRB1, HOPX, PFN1, RNF167, CDC42, PIH1D1, CUTA, PEBP1, CAPZA1, MDH1, ZFP36L2, HSP90AB1, GZMH, CPSF3, ACTG1, UQCRH, FTH1, MYLIP, OAZ1, LYAR, SIVA1, MYL12B, CIAO2B, CD53, ARRB2, GCC2, EIF3L, ARHGAP15, RPL17, SNRNP25, DDX46, PDLIM2, RBM39, PRDX6, VAMP5, RPL9, VPS28, MT-ND4, ADIPOR1, CAPG, KIF2A, PYCARD, RANBP1, VIM, SERTAD1, RHOA, TOPORS, EIF1B, SYTL2, S100A10, UBE2L6, EDF1, IFI27, CTSW, CD52, PTPRC, ARPC4, TRAF3IP3, BANF1, ARHGAP30, MGST3, ZEB2, NDUFA11, HSPA8, NUCLEOLIN, IDH2, TMEM50A, HNRNPM, NDUFB2, MT-CYB, HNRNPR, CCND3, SLC25A6, SEC62, MFNG, TRA2B, SEMA4D, CLEC2B, MACF1, TALDO1, BCL2A1, PSMD8, LDHA, HIKESHI, PRPF40A, THUMPD1, KLRD1, NEMF, JAK1, POMP, HNRNPL, TRMT10C, SELENOH, PRSS57, GADD45GIP1, FLII, TBCB, ANAPC11, BSG, CABIN1, PSMC5, TAGLN2, TPM3, DHDDS, ACTB, CD63, CST7, BTF3L4, S100A6, BRD4, NASP, BACC1, EIF3G, SPCS2, OST4, C11orf58, MYCBP2, SLC25A4, COMT, CAST, GZMA, HMGN1, GPBP1, CCNI, CSK, CLIC1, RPL36AL, DNAJC1, EPC1, CORO1A, APOL2, TTF1, SUSD6, SIGIRR, BRD2, CARHSP1, ACAP1, EIF4A2, SRRM1, CTSA, GPX4, ZAP70, ARHGEF1, MSN, LTB, SQSTM1, DDIT3, ATOX1, RPL27A, CSTB, LCK, CFL1, HNRNPA2B1, RBM12, VASP, PTPRCAP, CIB1, NFKBIA, BST2, HMGB2, TGFB1, PSMA5, PSMB6, SEPTIN11, GLIPR2, USP15, RCSD1, EEF2, H2AZ2, MT-ND4L, ICAM2, RIPOR2, SRI, RSF1, TMEM258, LSP1, MT-ND3, NUCB2, HPCAL1, TYROBP, HSP90B1, PHPT1, STUB1, TKT, S100A4, SPCS3, INSIG1, GDI2, SP100, RPS6KA1, LAMP1, PHIP, SCP2, NDUFS7, HMGN3, TXNIP, CCDC12, ITGAL, RPS20, HNRNPU, ITM2B, HLA-DPA1, TMEM59, DBI, OPLAH, GADD45B, NCR3, MRPL11, PET100, ARPC2, CMA1, SCAF11, APOBEC3G, ESYT1, YWHAB, DRAP1, SNRPD3, GHITM, ID2, ERH, RASGRP2, ARHGDIA, LSM7, TMED3, IL10RA, RNF145, RNF213, TLN1, TUBA1B, GTF2H5, ETFB, CSNK1A1, CCT4, MT-ATP6, ISCA1, ARF6, MDP1, AKR1B1, CDC42SE2, ACTR3, SSB, RPS29, MT-CO3, SNRPN, UFC1, CBLB, GSDMD, RASSF1, CYBA, ANXA2, UCP2, CD69, SAT1, RSL24D1, MATK, HYPK, PLAAT3, RPS4Y1, IL2RB, ZNF706, MAPKAPK2, GGNBP2, PBXIP1, JMJD1C, GTF3C1, PFDN6, PSMA7, HP1BP3, ANXA1, SCML4, GZMB, FLOT2, SEPTIN6, TANK, C12orf57, EIF4G2, MRPL41, SLC2A11, ITGB2, H2AC19, ARHGAP45, ASH1L, ELOC, TGFBR3, REX1BD, GPSM3, MPST, GZMM, CCL4L2, IRF1, EIF3D, TIMM13, LMAN2, SEPTIN9, LCP1, PSME2, EVL, ENY2, GSTP1, MT-ND5, STK11, HCST, PPP1R18, SLC25A3, UBXN7, RPL37, NHERF1, POLE4, DDIT4, RNF114, CACYBP, ATP5MC1, PKN2, TGIF2, RHOC, CYTIP, CDC37, RBBP6, HERPUD1, IRF3, TESC, MYL6, HCLS1, NKG7, SH3BP1, EMP3, GTF2B, BTF3, SLC26A3, CS, UBC, REXO2, PAK2, DDRGK1, LDHB, JARID2, BAX

Column: NIHMS1568955-supplement-10.xlsx-Sheet1-Gene
Caption: from macaques immunized with CH505 SOSIPs in study 2 (Figures S6A–S6C; Tables S7 and **S8**)
Genes (291): UBE2I, ARPC2, PNISR, EVL, GDI2, CD1C, RCSD1, WAS, BEX1, PTPRCAP, HBA2, PSMB9, ACTB, HSPA8, EAF2, ANKRD11, CXCR4, NUCKS1, ARHGAP45, LMNA, DPH3, ARHGAP15, RPL36A, IFI30, SNU13, SMC6, HNRNPA3, ACP5, BRD2, MRPL23, REX1BD, HNRNPA2B1, CD79B, HNRNPR, PLK3, PSMC5, TKT, ID3, EGR1, DDIT3, BZW1, SMIM14, RNF114, LSM7, COX7B, NFKBID, ITGAE, IL10RA, MSN, YWHAB, RIPOR2, CSTB, SLTM, SRI, PSME2, CCDC88A, LYZ, SMCHD1, CORO1A, LAMTOR2, MAP3K8, CCNL1, DHX9, MDP1, PSME1, ATP5MJ, PNOC, NASP, TGIF2, PET100, VASP, CDC42, HLA-DQA1, LUC7L3, USP15, SH3BGRL, SNX29, UBXN7, IFI16, RPS21, SKP1, CAT, LGALS1, CD19, GPR65, COPS6, EVI2B, NDUFA11, CD53, CDC42SE2, LDHA, RGS2, OGA, RPS29, DBI, RBM12, ANXA2, EIF5, ATP5IF1, PNRC2, GPSM3, CTSH, TRMT10C, MAP2K3, GMFG, RPS15, CD72, TMEM258, ATOX1, CSK, PDLIM2, PNRC1, ALDH2, RPL36AL, RHOA, PTPN6, EAPP, GGNBP2, SUSD6, EMP3, CYBA, CD52, FAM3C, OSBPL11, PRDX5, ZFP36, JTB, EIF4A2, RPS9, CD40, RPS11, SMAP2, SPI1, CCNI, REL, DDX17, CTSS, DDX39A, CASP1, RPL17, HLA-DPA1, CD69, SELENOH, CFL1, NFKBIA, HNRNPU, MS4A1, EZR, EIF1, OAZ1, WASF2, BANK1, CHLSN, IRF1, PFN1, LRCH4, CD79A, GCC2, PSMB8, XRCC6, ZNF331, SP110, DBNL, C11orf58, RPL22L1, SDE2, FNBP1, GHITM, RBBP6, SERTAD3, ZFP36L1, ITGB2, ZFAND6, FCRLA, CIB1, SELL, ARHGDIA, ANXA1, UPF2, PPIL3, HCST, RGL2, ARHGEF1, HSP90AB1, NCF1, OST4, ENSA, VDAC2, ACTG1, TWF2, ATP5F1C, RGS19, RAB2A, PHIP, NR4A2, NDUFB2, EIF1B, LSP1, PSMD8, STK11, SAT1, RASGEF1B, NDUFAF3, NACA2, CD83, NARS2, MYL6, ID2, SF3B1, RPS4X, RPL36, STK17A, PPP1R15A, TSPYL2, THUMPD1, IMPDH2, CDC37, BSG, NT5C3A, PFDN6, IFI27L2, RPS28, H2AZ2, ATP6V0B, COTL1, FCRL1, DHDDS, LTB, DDX21, SP100, C12orf57, BIN2, RGS1, TLN1, MYCBP2, NIN, HLA-DMA, DDX46, IRF3, RPL10L, MARCKSL1, EIF4A1, NXT1, NDUFS6, S100A6, BACC1, CCT4, IFNGR1, GSTP1, DCTN3, PTGER4, LIMD2, IDH2, TRAF3IP3, UCP2, MT-ND4, CCT3, TRA2B, LSM10, CD37, RASSF5, CLIC1, TALDO1, SYK, COX5A, HSPA5, ISG20, SLC2A11, MYL12B, SERTAD1, CYRIB, FUOM, NFKBIE, SPCS2, SUCLG1, TMEM243, AKAP9, GTF2B, ARPC4, GTF2H5, RPS20, NEMF, RPLP2, TAGLN2, RPL14, SAT2, ARF6, TXNIP, RNF145, PSMA7, SEC62

Column: NIHMS1568955-supplement-3.xlsx-Sheet1-Gene
Caption: for neonatal immune cells compared to adults (all subsets [ALL] combined, 277 DE genes; **Table S1**)
Genes (221): PET100, RNF145, DDX21, MRPL41, COPS6, DHDDS, PPP2R5C, SMC4, SUSD6, PLP2, PSME2, HMGN1, CD53, ZFP36, SELL, OAZ1, PRDX6, ARHGAP45, MYL6, PFN1, ITGB2, SSB, RPS21, EIF4A1, TRA2B, ISCA1, CLEC2B, PHF14, NDUFA11, ADD3, HBA2, DDX17, MT-ND4L, MT-ND5, GTF2B, RPS28, UBE2L6, SFT2D1, SQSTM1, SP110, TPM3, FXYD5, BACC1, KRT10, CSK, NDUFS7, SAT1, VIM, GCC2, IRF1, ANAPC11, VAMP5, SPCS3, CD83, DDX46, MYLIP, RPS20, TGIF2, BTG1, PSMD8, CYBA, PLAAT4, NDUFB2, GTF2H5, VASP, IRF3, NPM3, LSM3, SPCS2, RBBP6, MGST3, TAX1BP1, LGALS1, IFI16, PNISR, COTL1, EML4, OSBPL11, LSP1, CHLSN, ASH1L, NEMF, CASP1, NDUFB9, CCNI, MACF1, GSTP1, BCL2, MT-CO3, SH3BGRL, CFL1, GPSM3, SLC25A4, CD52, DYNLL1, GGNBP2, ARHGEF1, CELF1, CAPG, GDI2, TAGLN2, PKN2, ELOB, ARF6, C12orf57, ANKRD11, POLE4, TMEM258, BANF1, CCT3, RPS29, TXNIP, C11orf58, CDC42, ACTG1, RPS19BP1, MFNG, STK11, CUTA, CALM3, DBI, SELENOH, GPX4, TTF1, SIGIRR, PRDX5, IMPDH2, ID2, GIMAP7, RB1CC1, GHITM, PHPT1, CD79A, PTPRCAP, TESC, MT-ATP6, RCSD1, LRCH4, HLA-DMA, LDHA, SNRPN, HSP90AB1, FGFR1OP2, IFI27L2, IL7R, TIMM13, CD37, HNRNPU, RPS4Y1, PBXIP1, PSMC5, MSN, CSTB, USP36, ATOX1, LTB, INSIG1, HYPK, SPCS1, PIK3R1, LSM7, SNRPD3, SEC62, MYCBP2, RNF114, MT-ND3, CORO1A, CD3G, ANXA1, ATP5MC1, TGFB1, CDC42SE2, SNU13, HNRNPA2B1, MRPL23, TMEM243, SPOCK2, RSL24D1, HSPA8, PHIP, YWHAB, SLC25A3, MT-ND4, BIN2, SEPTIN9, H2AZ2, ANXA2, SRI, EIF1B, HCST, ARPC2, EIF4G2, CCT5, DDIT3, ARHGAP15, SEPTIN7, RPL22L1, SLC26A3, GADD45GIP1, BSG, NUCKS1, PFDN6, TRAF3IP3, KIAA0040, REX1BD, EMP3, NFKBIA, RASGRP2, TCF7, ACTB, CD69, WAS, NASP, HNRNPR, RGS10, H2AZ1, HLA-DPA1, PDLIM2, IL10RA, MT-CYB, FYB1

Column: NIHMS1568955-supplement-4.xlsx-Sheet1-Gene
Caption: (all subsets [ALL] combined, 277 DE genes; Table S1), B cells (360 DE genes; **Table S2**)
Genes (288): SMCHD1, MT-CYB, SNRPN, SLC26A3, ZFP36L2, TPM3, CD22, FCRL1, RPS29, GPSM3, NEMF, INSIG1, AHNAK, CDC42SE2, YWHAB, ANKRD11, GPX4, BTG1, CDC26, ACP5, NDUFB2, NUCKS1, EIF4G2, COPS6, PPP1R15A, OAZ1, UFC1, CD69, IFI30, REL, MARCKSL1, GMFG, SELL, DDX21, SNX29, EAF2, H2AZ2, GDI2, MAP3K8, RIPOR2, TTF1, ANXA2, NDUFS7, KLF6, MYCBP2, MT-ND4L, HSPA8, TMEM59, CD52, EIF1B, RPS4Y1, REX1BD, PNOC, RBBP6, SPCS2, RGS2, EZR, SP100, RBM12, TAGAP, TGIF2, RPS19BP1, BHLHE40, ZFP36, LSM7, COTL1, SUSD6, SRI, GTF2B, GRB2, PEBP1, HLA-DQA1, HLA-DPA1, EIF4A2, ISCA1, RASGRP2, PHF14, AP1S2, NCOR1, EVL, NFKBIA, NASP, CSTB, KRT10, TXNIP, TCF4, IMPDH2, TWF2, LSM10, CD83, THUMPD1, CD72, MYLIP, OSBPL11, PET100, EVI2B, MT-ND4, PSMC5, TALDO1, DHX36, LGALS1, PHIP, RPS27A, IL10RA, MSN, S100A4, SELENOH, MT-ND3, VIM, CCT4, CASP1, DHDDS, ANKRD13A, PNISR, RANBP1, TMEM243, RGS1, CCDC88A, SAT1, RPS15, TANK, SLC25A4, EMP3, EIF3G, ARID4A, C12orf57, CYBA, CDC42, USP8, VASP, HVCN1, HNRNPM, BSG, NUCLEOLIN, TAX1BP1, LRCH4, RPS20, SEC11C, PTGER4, SUB1, MRPL23, SNRPD3, PSMB8, HLA-DMA, SPI1, ACTB, ZNF292, ATOX1, CLIC1, GSTP1, ARHGAP45, DYNLL1, POLE4, CD37, MACF1, TSC22D3, CSK, BRD2, PSMB9, PFN1, CELF1, STK11, FUOM, BANK1, CD79A, CD53, BLOC1S2, CAPZA2, S100A6, CIRSR, PFKL, SPCS3, MYL6, DDX17, CAPG, SNX3, LSP1, PKN2, CTSS, CD40, HNRNPU, EML4, RNASEH2B, LEPROTL1, ARPC2, HBA2, USP36, TUBA1B, PSMD8, CHD1, RGS19, PFDN6, FCRLA, PPP2R5C, HSPA5, PDLIM2, SH3BP5, TMEM258, KIAA0040, HNRNPR, NDUFA11, EIF4A1, SH3BGRL, CD19, UBC, DDIT3, MS4A1, PRDX5, CFL1, SNX9, ACTR3, ISG20, CPSF3, ADIPOR1, LTB, MT-ND5, MT-CO1, TRA2A, VAMP5, OST4, TMEM9B, NIN, EIF5, SF3B6, CTSH, DBI, SLC2A11, NDUFAF3, ANXA1, RGL2, SSB, FGD2, RCSD1, GCC2, ACTG1, TLN1, HMGN1, SMC6, CD79B, TAGLN2, STOML2, RPS28, LAMTOR2, SNU13, CCNI, GTF2H5, SMAP2, HSP90AB1, SEC62, CAT, DPH3, BUD23, IRF3, TRAF3IP3, LAMTOR4, RHOA, ASH1L, GGNBP2, CYRIB, ITGB2, CXCR4, ARHGDIA, RNF114, RNF145, CORO1A, DDA1, MT-ATP6, HNRNPA2B1, PSMA7, NCF1, LDHA, CCT3, TRA2B, S100A10, PNRC1, SS18L2, GPR183, GHITM, IRF1, DBNL, PTPN6, PTPRCAP, MTPN, ARF6, MRPL41, MT-CO3, CD1C, HCST

Column: NIHMS1568955-supplement-5.xlsx-Sheet1-Gene
Caption: Table S1, B cells (360 DE genes; Table S2), T cells (300 DE genes; **Table S3**)
Genes (232): TTF1, ETS1, TGIF2, XRCC6, CYB5A, GZMB, ISG20, ITGB7, NPM3, SSB, IL10RA, PFN1, RBBP6, PHIP, RABAC1, LEF1, VAMP5, CD69, AHI1, WBP11, ACTG1, TMEM258, ADD3, MYL6, ERH, SEPTIN9, PET100, BLOC1S2, SLC25A3, NEMF, SUSD6, PSME2, FNBP1, LDHA, GTF2B, SYTL2, DHX36, YWHAB, SERTAD1, RPS20, BAX, CCND3, KRT10, CD52, RPS19BP1, KMT2E, GHITM, LAPTM5, OAZ1, TRAF3IP3, SIGIRR, NSD3, PRR13, MT-ATP6, H2AZ1, ARHGEF1, PHF14, PLP2, CPSF3, MT-ND4, EIF4A1, ACTB, HYPK, RGS10, CORO1A, SNRPN, PFDN6, LGALS1, TXNIP, SEC62, S100A10, SFT2D1, LTB, S100A4, GPSM3, HNRNPA2B1, POLE4, ZFP36, TCF7, ARID5B, LSP1, SMC4, BCL2, BSG, TRAM1, PSMC5, CD48, SP110, CCT5, SRI, PNISR, PRDX6, PSMA7, CCNI, VIM, RPS29, RSL24D1, NUCKS1, CD63, PLAAT3, RSF1, RB1CC1, RPL22L1, DDX21, HPCAL1, COTL1, CSTB, NDUFB2, PBXIP1, ITGA6, MYCBP2, ANKRD11, H2AJ, HMGN1, GADD45GIP1, ATP5MC1, CLEC2B, PSMB8, ACAP1, STK11, TMEM219, IMPDH2, ASH1L, GCC2, UBE2L6, CALM3, ARPC2, CXCR4, SEPTIN6, LSM7, HSP90AB1, POMP, SPCS1, TIMM13, PPIL3, FXYD5, TALDO1, ARHGAP45, SELENOH, TAX1BP1, EIF1B, CDC42SE2, ANAPC11, SPCS2, EPC1, PRPF40A, MT-CYB, RNF145, IRF3, MT-ND4L, PRKCH, PRKCSH, CD3G, GGNBP2, TRA2B, CELF1, TKT, HSPA8, GTF2H5, BANF1, GSTP1, HMGB2, CD99, APRT, CARHSP1, TOMM20, GNLY, PLAAT4, CYBA, ATP5MJ, SNRPD3, NDUFA11, MFNG, PIK3R1, H2AZ2, TAGLN2, CSNK1A1, SPOCK2, DDIT3, IRF1, EIF1, CD83, C11orf58, NDUFB9, TMEM50A, EML4, REX1BD, MARCKSL1, CD3E, SQSTM1, GIMAP7, FGFR1OP2, GSTK1, PHPT1, CD2, B2M, RPS4Y1, CHLSN, ITGB2, MSN, IFI27L2, GOLGA4, CFL1, CAPG, TGFB1, MACF1, BTG1, SELL, OGA, RGS1, UBE2J1, USP36, NASP, TESC, RPS21, ELOB, MT-CO3, UQCRC1, ICAM3, IFI16, GPR183, DDX17, NDUFS7, PRDX5, LRCH4, MT-ND5, RCSD1, EMP3, CCT4, CDC42, MBNL1, NFKBIA
